Source: Rummagene, which extracts columns of genes from supplementary tables. Genes are given as human symbols even where the study used another organism, and not in the table's order.

Genes (6): CD19, CD22, CD33, ERBB2, TNFRSF17, TNFRSF8
Column: 10555_2024_Article_10231.nxml-Table_1-Antigen

Paper: PMC11662062
